Paper: PMC6719106
Gene lists read by software from the paper's tables and supplementary files (Rummagene). Names were converted to human gene symbols, whatever the organism studied; row order is not kept.

Column: ijms-20-03950.nxml--mRNAs
Caption: TNNT2, which are associated with muscle proliferation, differentiation, structural formation, and muscle fiber types (**Table 1**)  Five muscle-related targeting mRNAs of goat skeletal muscle LncRNAs in each moduleAPCSP1TNNT2MYO1 CMYF5JAK3MEF2 AMYH13TNNT1MYOTTCF4EYA2MEOX1BAMBIMYO10MARK2MEF2 CMYCBRCA1TNNT3LOC102180883(myosin-4)LOC102181155(myosin-2)LOC102181426(myosin-1)MYH8RTL1
Genes (19): JAK3 MYOT MYC EYA2 TCF4 RTL1 TNNT3 APC BRCA1 SP1 MYH13 TNNT1 MYF5 MARK2 MYH8 MYO10 MEOX1 BAMBI TNNT2
